Paper: PMC10932332
Gene lists read by software from the paper's tables and supplementary files (Rummagene). Names were converted to human gene symbols, whatever the organism studied; row order is not kept.

Column: ijms-25-02676.nxml-Table_2-Gene_Symbol
Genes (20): GALC MPC1 GJB1 RYR3 BACE1 PMP22 S100B GNPTG ADAM10 PACC1 FOLR1 MOBP EMP2 NEO1 UGT8 ADRA2A ATM FA2H SCAMP2 HDAC1

Column: ijms-25-02676.nxml-Table_3-Gene_Symbol
Genes (20): PSMC1 THBS1 PIK3R2 ULK1 ATP9A CLSTN1 YWHAG COL6A1 OLFML3 CSF1R ADCY9 ATF2 PGAM1 RPTOR CCL2 FASN MYD88 SPTAN1 MERTK EEF2K
